Paper: PMC7746456
Gene lists read by software from the paper's tables and supplementary files (Rummagene). Names were converted to human gene symbols, whatever the organism studied; row order is not kept.

Column: ECAM2020-8013189.nxml--Gene
Genes (9): CYP51A1 CYP7A1 FAS GAPDH GTF3A HMGCR NR0B2 NR1H4 PPARA
